Gene lists read by software from the paper's tables and supplementary files (Rummagene). Names were converted to human gene symbols, whatever the organism studied; row order is not kept.

Genes (9): SUZ12, SETDB1, KDM1A, SETDB2, KMT5C, KDM4D, PRDM2, SUV39H1, SUV39H2
Column: supp_gkt886_nar-02187-v-2013-File006.pdf-4-KDM4B
Caption: Supplementary Data

Genes (1027): SLC35G2, TMOD1, MEIOB, GIPR, GALNT13, AHRR, C1QL1, SCN4B, PTH1R, MYO6, CADM1, HIVEP3, PLCG1, SNAPC2, ABCG4, NEUROG3, SOWAHC, TAFA2, NIPAL1, REEP1, GLIS1, CRMP1, JPH1, NXN, NOVA1, ALCAM, RHAG, GLT8D2, PRDM1, CASKIN1, LMNA, MYO1D, PTPN3, SYNPO2, PEX5L, FHOD3, TLCD5, CCNO, TMEM26, APC2, LHX2, LYPD6B, SMAD2, TULP2, GPR55, SLC35F1, FOXF1, ONECUT2, NKX2-2, SPRR1B, LAMP3, JPH2, LGR4, EBNA1BP2, CLEC6A, ELMOD1, CALCR, TLE3, NETO2, CYP1B1, ICAM4, KIF21A, PIK3R3, ACTN2, RGS20, ACP7, CFTR, RNF32, AMZ2, FOXL1, F7, ATP5MC2, GPC5, TLX1, CYP27B1, CNR1, SKAP1, NEURL1, PCDHGB6, SPATS1, CTTN, PTPRD, C6orf58, HTR1B, WNT4, CLU, MB21D2, TFAP2A, GSC, TMC5, TACC1, CHST1, BSND, PDGFB, REM1, GLDC, BLVRA, GATM, INCA1, RAB3IL1, NTRK3, HOXB3, PRSS16, PAPSS2, GMDS, PCDHGA11, EHBP1, PPP1R13L, MLLT3, FOXA2, HMX2, PRB2, DCTD, LIN28A, TLX2, ILDR2, SAMD5, ZNF503, PCDHGC4, SPTBN1, ZNF704, GPR137B, OTX2, PSMD14, PDGFRL, ABTB2, ID1, RSPO2, THBD, KLHL12, CPNE4, ZIC2, TACSTD2, ZNF318, PRELID3A, H2BC26, WNT5A, PTHLH, BMS1, ITSN1, CYB5R2, CHPF, IL17D, GRP, CDO1, WNT11, LRIF1, GPR176, TP73, PCDHGC3, RNF157, CFDP1, MELTF, ENTPD7, SLC7A14, NRIP3, OSMR, TPPP2, RORB, NR2F2, RPL22, RPF1, SGPP2, PLEKHH3, DSC3, RGS13, ZCCHC14, SIX2, LRAT, SHLD1, ADRA1D, KASH5, RRAGC, TMEM126A, SALL3, GDF7, NDUFB6, CYP7B1, GAS2, GRIK4, XKR6, RCN1, HTR7, CLVS1, DNAH2, ADGRG6, ERG, SPAG6, HOXB2, EFHD1, SMARCA2, DUOX2, SRGAP1, PABPC3, SP5, CCDC38, ULBP1, LRRC49, ADRA1B, CSPG5, C3orf52, FAM174B, TAC1, GPR146, OTOG, RBFOX2, PCDHA13, FOSL1, DPYSL3, PRDM14, RBPMS2, STK3, CACNG8, ZNF638, PTH2, MMP25, ADGRL2, B3GAT2, AAK1, ZNF536, ZYG11A, GOPC, ORC5, NOL4, HEATR1, GRID2, KCNA7, NPM2, IGFBP1, NCKAP1, MYCL, GOLGA8A, PROP1, FN1, CLDN23, DCBLD1, EGLN3, ATP8A2, PFN2, WSCD1, MELK, SHOX2, RAB3B, PCCA, CA10, SORBS2, HECW2, BATF3, COX10, UCK1, TUBB2B, HOXC9, MOCOS, CRYGD, MYO16, SMAD6, NEUROD1, PALLD, CKAP4, ANXA5, ADGRG7, PRDM11, GAD1, ME1, MTTP, TMEM151A, TNIK, RGMA, SPRED1, PCDHGB1, SNCAIP, FOCAD, SIX6, CAMK2B, SGCB, ALX1, CTNNA2, RGS6, SLC7A11, PRLR, GRIN1, VLDLR, VAX1, DNAJC6, SEPTIN3, MECOM, GFPT2, AK4, PCDHGB2, ISOC2, IGSF11, TFAP2B, TMEM178A, ENPP7, SLC7A10, SMAD1, KHDC1, SPRED2, MTCL3, PANX2, TBX15, SPTBN2, PCDHGA5, CYP3A4, BMP4, NEUROD2, FLRT2, DLL1, CRHR1, KIF1A, SLC12A5, SFTPC, KCNN3, SOX13, ZPLD1, LRRK1, NXPH2, FHL2, FRMD4A, RASL12, GABBR1, COPZ2, RFX6, MYRIP, HSPA2, NXPH1, MCTP1, SLC9A5, HEY1, IRX1, MNAT1, IRF6, NR4A2, NR4A3, PCDH1, GRB10, UNC5B, ETV5, CDH15, FIBCD1, VDR, GRIN2C, OR9K2, KCNK10, VPS26B, KCNN1, ROBO2, SOX21, PLCL1, TMEM67, CNEP1R1, STX1A, PPIC, TSLP, CAV2, SDHAF3, FAT1, NAV2, FBXO27, FRK, TNFRSF19, CTTNBP2, C22orf23, PHLDB1, HOXC13, SORT1, SBSPON, LRRC71, FOXP2, PROKR1, DBX1, HOXC11, HTATIP2, HIBADH, INTU, ITGB5, SLIT3, GNPDA1, ARID1B, RIPK4, RAPH1, DLX1, CHRNB1, ALPK2, CADPS2, MET, MAST2, LHX4, GATA3, VOPP1, MPP3, BCAR1, TBXT, ELAVL4, PCDHGA6, NRP2, OTP, AOPEP, MEDAG, PHLDA2, YAP1, COL23A1, GLI3, HOXB13, PGCKA1, PPP1R42, BHLHE22, PRSS35, SCGN, KCNK4, CRABP2, HSPA4L, PRKCH, PDLIM3, SGCE, SLC8A2, MLNR, KIF3A, CCKBR, NPTX1, FIP1L1, NKX2-5, OLFML2A, CHMP2B, MAPK4, DCUN1D5, CFAP299, ASIC4, STMN1, NEO1, IHH, SMAD9, VSX2, SHROOM1, MT1A, HFM1, PRDM13, WNT10A, HS3ST3B1, MED12L, BIK, PARP1, EMX2, ATP1B2, SPIRE1, PLPP2, HNF4G, BBC3, OSBPL6, GJA3, GRM8, PDE4DIP, TRPC4, CCDC7, CHRNA5, CABLES1, NR2E1, NFIB, TMEM263, TNFRSF1A, PWWP3A, DLX5, TEAD1, TMEM14B, DAPL1, DMRT1, LHFPL3, FASTKD4, KALRN, CHL1, CHLSN, PAX7, FNDC1, PIK3C3, NLGN1, PRKG2, LMAN1, BCAN, ALDH1A2, IFNA6, SP8, BMPR1A, IVD, NTN4, ADGRV1, DST, NGEF, ASRGL1, INSL4, CNGA1, FNDC3B, NDFIP2, RIMS2, CPD, SPTB, LTBP4, PPIE, ZNF703, EDN1, TWIST1, MFRP, GNPDA2, RDX, TEX15, MSC, RAB28, CA4, COL8A1, MAP3K13, VWA8, PCDHGB7, FOXE1, EGFLAM, DPYSL5, VEGFC, SMUG1, CFAP57, SH2D4A, PTPRB, ARHGEF4, DDX18, NMNAT2, TBX5, TNFRSF9, ZNF462, LMTK2, PSTPIP2, NPY5R, PLEKHG6, CFAP263, CABP1, AHSG, GNAO1, DLG2, DLG5, KDR, AGAP3, GABRB3, TBC1D4, CES2, FEZF1, C18orf21, PCDHA10, CDYL2, ULBP2, ALDH1A3, IFTAP, CLP1, HOXC6, GRHL3, CDKN2C, ZNF521, SDC2, PDE11A, ASCL1, C1QTNF4, TSPAN12, CH25H, CDH8, ETV4, FERMT1, ARMH4, ZC2HC1A, GOSR2, PCDHA11, TBX1, CCT6B, HS3ST3A1, PKIB, PHGDH, NHSL3, PAH, CSF1, LAPTM4B, CSMD3, TNIP3, PCDHA8, DCAF12, CAP2, CCDC15, SOX1, TMCC3, KCTD1, NPL, CCDC3, FRMPD1, CALCB, HEPACAM2, BUB3, FAM120B, TM4SF5, IFT74, EN1, RDH10, IRX5, WNT2B, OPA3, NID1, HES3, FAM149A, FCRL6, GLDN, IGFBP3, DDX25, DSCAM, DYNC1I1, PLEKHG5, SPECC1, PLXDC2, EPDR1, FOXB2, HOXD8, PDE4A, SGK1, TLCD3A, KLF5, PRKAA2, NCMAP, RRAD, TNFRSF11A, FAM181B, NUDCD3, HOXA1, FOXI2, FAM184A, PPFIA3, PER1, RORA, NKX6-1, PRPF18, VAX2, SELENOV, PYY, ZIC5, ARB2A, NACA2, NEUROG2, PCDHA9, RFTN1, RAX, DUSP4, HAND1, GALNT16, CSPG4, ALK, TMPRSS3, SPX, SAXO5, CRYBA2, EPS8, CTSV, TRPC3, GLT1D1, ANK1, KCNJ4, RGS1, FERMT2, ZDHHC22, LMO1, HOXC5, FBXO16, SCAPER, CD28, PITX3, SEPHS1, VIPR2, RRAS2, HOXB4, THBS4, EPHA7, MCOLN3, SLC35F2, HIF1AN, TRPM3, PPP1R12B, ADAMTS5, SLC4A4, WWC1, TMEM266, RUNDC3A, ANKRD29, SBF2, POPDC3, SLC6A3, CYP1A1, EMID1, CDKN3, PCOLCE2, MAK, KIT, HSD17B12, VWA1, BAMBI, RMI2, AVL9, EIF3H, TMEM51, SPRR2D, SCUBE2, HOXD1, SPTBN4, SGMS2, GLI2, PCDH10, RIC8B, GAREM1, FGF17, SYN3, KREMEN1, UBE2W, NPY1R, SASH1, TMEM52B, CNMD, CEACAM7, NOXO1, ADCY5, ELAVL3, TMEM130, C1orf216, ESRP1, BMP8A, SYT14, TMEM132D, ANKS1B, SHC3, FLT1, EVX1, TMEM145, GPATCH2L, BARHL2, PCSK2, DMAC2, PAX8, SEMA5A, KCNA1, MACROD2, BARX1, ST8SIA5, CABCOCO1, LOXL3, DPF1, WWTR1, HOMER1, LEPR, PYGO1, CIRSR, KL, DZIP1, DQX1, PRSS3, GSX2, TMEM59L, PRAC1, HABP4, HOXC4, SIX4, RCBTB2, RTKN, ADAMTS10, INSM2, F13A1, CNIH3, RGL1, PTCH1, SLC30A3, DNER, ATF3, ADARB2, CXXC4, UPK1A, PIP4K2A, AMER2, PAM, MYO10, CCNA1, GRHL1, CCND1, ADCYAP1, MAP2K5, SLIT2, ERRFI1, NDUFC1, SOWAHA, ITPKA, CDKN2A, SMNDC1, STEAP2, LVRN, TNFSF11, PTPRZ1, KCNK15, LRPPRC, GJC3, TBPL1, ITGA6, GDA, CACNA1E, EFCC1, C11orf58, PTPN21, SCNN1G, TJP1, SCAMP5, PRRX1, CLDN16, DPYSL2, FBXO39, ACHE, ZBED4, GRIN3B, GNG4, EGR2, LIMCH1, YPEL4, EPS8L1, NKAIN2, MAST1, KCNT2, SPATA18, ADAP1, LPAR1, LMX1B, ADAMTS16, BMAL1, ANGPTL5, PLK2, PSD2, CACNG7, STRIP2, NPR3, SKOR1, BMAL2, COL2A1, PRR15, C1orf53, NDUFA12, NMU, BCL9, KAZN, PHLDA1, EMX1, NEUROD4, CLDN11, RTBDN, RSRC1, TMEM242, HOXD13, CCN1, EPB41L1, ATP7B, KCNK12, NOL3, ISL2, NES, RAP1GAP, OVOL2, PDSS2, RGS16, TMEFF2, GJA1, SLC34A2, MINDY3, MAP2K6, AP5M1, ARHGEF7, SNX7, CDC42BPA, MAP6, POMC, CDC14B, OTX1, MYO3B, LAG3, ZSCAN4, PAX3, NRN1, TUB, KCNB2, RWDD1, CAMKMT, POU3F2, ZNF804A, CHRM1, HAPLN2, CLDN10, UTP20, KCNS3, LGI3, ECE2, SIX3, IFNA2, RIMS1, ARHGEF12, SOCS2, RIPPLY2, VASH2, PCDHA4, LRP1B, SHC4, P3H3, PPP4R4, CTIF, PPM1E, LMO2, GRID1, PIEZO2, ETF1, MSX1, PXN, MEIS2, CNGA3, TTYH1, REG3G, RGS17, RAET1G, TMED9, GPR6, RASSF8, BTBD3, DGKH, CLYBL, KRR1, ROPN1B, CCR10, CHST3, ALDOB, ISM2, TTLL6, TRPM6, PDZRN3, FZD7, TRIM36, CYP2S1, ARX, EGFR, LRRC2, MKX, PERP, MAP3K4, ASNS, PRPH, ZAR1, GLIPR1L1, CHST11, NPY, FBXL2, SV2B, GABRB1, GLB1L2, FGF8, FAM110B, ABT1, GSDME, TMEM161B, HLA-F, PCDHA3, SLC38A3, NKX3-2, SLC4A11, GJB2, SLC32A1, RTN4RL2, OPCML, OSR2, MX2, ALOX12B, CYP2J2, LAYN, EHHADH, SYNJ1, IGF2, TFG, IFNA1, PCDHGA10, NRCAM, TRIL, CAMK4, YES1, ZFYVE9, NPNT, NKX2-3, WNT6, POU4F2, TRNP1, LAMC2, EML1, MRPS33, CLIC6, PRELID3B, DNAI3, LIPG, PCDHAC1, MS4A13, ZP2, MNX1, MFAP3L, UCP1, SHROOM3, CDK5R2, MBIP, ZFHX3, SYT3, TNR, FGF2, ZNF267, MCC, POLR2F, FRAS1, TMTC2, CAMSAP2, PDX1, LZTS1, ID2, PSMD6, MARCHF8, SELENOK, ANK2, EPAS1, DNPEP, FZD1, EFNA1, ADAM7, FSTL4, KCNJ10, HOXD12, NPFFR1
Column: supp_gkt886_Supplementary_Table_4.xls-H3K27me3-Supplementary_Table_4_Genes_displaying_loss_of_H3K27me3_and_increased_expression_values_in_log2_scale
Caption: Supplementary Data

Genes (1029): CDC14B, CHST11, DBX1, MS4A13, TMEM266, GRID1, ANXA5, POU4F2, AMER2, EPS8, CCND1, TNFSF11, UNC5B, MNAT1, MYO3B, PCDHAC1, ZNF804A, MPP3, DPYSL3, CLDN10, GAS2, PCDHGB1, HOXD13, SKAP1, LIN28A, PAH, ADGRG7, PDZRN3, GLB1L2, YES1, FASTKD4, DNAI3, PCOLCE2, PDLIM3, RAB3B, NKX2-5, LHX1, C1QL1, CSF1, VOPP1, AHRR, MYCL, F7, COPZ2, ADRA1D, KCNA7, ELMOD1, WNT4, KCNA1, FAT1, ATP1B2, DDX25, SYNPO2, UPK1A, GOPC, PGCKA1, EFHD1, HEATR1, LRRK1, VAX1, OPA3, SYNJ1, FERMT1, ZNF536, CYP3A4, PKIB, NPY5R, GJB2, RAP1GAP, HOXC4, SPIRE1, LTBP4, DCTD, GALNT13, ADGRV1, EMID1, EPAS1, SEPTIN3, EFCC1, NUDCD3, VASH2, CDO1, EMX1, NXPH2, HTR1B, ESRP1, SDHAF3, PAX8, LZTS1, HNF4G, MEIOB, TMTC2, RASL12, NKAIN2, RGS6, PTH2, RGS20, PABPC3, RASSF8, SIX6, C1orf53, STMN1, RTN4RL2, FEZF1, FOXE1, PANX2, REM1, SLC35G2, IFNA1, DSC3, KCNK10, PIP4K2A, NR4A2, SLC38A3, TFAP2B, MCOLN3, NPM2, GPR6, LAG3, RORA, HMX2, AGAP3, ANKRD29, DCBLD1, SRGAP1, SYT3, GABBR1, PDGFRL, NCKAP1, ADAP1, BARHL2, TLCD3A, CIRSR, ELAVL4, RIC8B, ADCY5, CAMKMT, SASH1, PAM, RTKN, SIX4, SPTB, MLNR, GJA1, CTNNA2, SPRED2, VWA1, MAP2K5, OSR2, ZNHIT3, OTOG, GLT8D2, TLX1, SGMS2, C18orf21, GLIS1, SEMA5A, TMEM59L, NKX2-2, MRPS33, MB21D2, PCDHA4, SGCE, LRAT, ZFHX3, CTTN, BMAL2, SNX7, GABRB3, CRYGD, GLT1D1, CCDC38, ARID1B, SCNN1G, PLEKHG5, BMAL1, MINDY3, TULP2, TEX15, CLDN23, POPDC3, LGR4, TAFA2, PSMD6, CEACAM7, HOXB7, TMEM242, PROP1, MCC, CABLES1, FOXF1, TTLL6, SCGN, GNAO1, TACSTD2, TMEM14B, RAET1G, PPP1R13L, COL2A1, MAP2K6, RPL22, DCAF12, SPATS1, NTRK3, PCDHA3, DLL1, TBPL1, PRAC1, CES2, KCNK4, SIX2, SPX, RGS16, PRDM13, DDX18, TBX5, CTIF, IGFBP1, SLC4A4, CABP1, IFT74, NETO2, PPP1R42, NIPAL1, FAM149A, AP5M1, HTATIP2, ETF1, PTPN21, NRIP3, GMDS, KALRN, VDR, CLVS1, DMAC2, OTUD7B, LAMP3, PRELID3B, ABT1, SORBS2, MEDAG, TLCD5, THBD, ADAM7, YPEL4, CD28, SHC4, EHBP1, FOXL1, STK3, NFIB, PLXDC2, PYY, MCTP1, GRIK4, TBX15, CRHR1, NDUFA12, ALOX12B, SBF2, NEURL1, GPC5, SGCB, OSMR, ATP7B, PCSK2, CHST1, PRKAA2, TJP1, KDR, CNGA1, PRKG2, DUOX2, POU3F2, MAST2, KL, PHLDA2, VIPR2, ZFYVE9, LIPG, ADAMTS10, ARX, BARX1, IFTAP, NPL, TRPC3, OVOL2, TNFRSF1A, NTN4, UTP20, TUB, WWC1, IGF2, CYP27B1, RGMA, KHDC1, TMEM52B, RNF32, EML1, PTPRB, SH2D4A, ABTB2, SP8, CAMK2B, PAX7, CPD, GATA3, INSL4, HOXD1, RFX6, WSCD1, EVX1, PLPP2, NOL4, TLX2, TNIK, NMNAT2, ULBP1, SNCAIP, C11orf58, TMEM151A, TM4SF5, SGPP2, PXN, MAP3K4, ASRGL1, IRF6, CACNA1E, NEUROG2, HOXB13, SPECC1, RWDD1, MARCHF8, LHFPL3, PRB2, ZNF503, FCRL6, LAYN, MAP6, RIPPLY2, KCNJ4, PDE4A, CHLSN, TMEM126A, ALDOB, SELENOV, ARHGEF4, ACTN2, ROBO2, CLDN16, THBS4, GNPDA1, ILDR2, TMEM263, PERP, MOCOS, GJA3, PPIE, NR2E1, IRX5, WNT10A, CHRNB1, LPAR1, KIF21A, CA4, GLDN, EMX2, CHMP2B, HABP4, CDC42BPA, HOMER1, PCDHA10, HOXB2, NMU, CCT6B, CNMD, GLDC, DAPL1, ZYG11A, MFRP, HOXB3, STX1A, CAP2, JPH1, SHROOM1, MECOM, MKX, INCA1, KAZN, EGR2, TBXT, MET, ISL2, VEGFC, TNIP3, SMAD2, GDA, SOWAHA, SPATA18, RRAS2, KIT, FOXI2, LEPR, NKX6-1, CCDC15, HOXA1, CNR1, FRAS1, NEUROD1, SORT1, EBNA1BP2, RBPMS2, DYNC1I1, SLIT2, NCMAP, HES3, CCDC7, FOXA2, HOXC13, KRR1, MACROD2, SLC30A3, FGF17, RNF157, LGI3, DCUN1D5, PCDHA13, SMAD6, PIEZO2, ZP2, FRMD4A, PPIC, GNG4, PYGO1, RSRC1, INSM2, ACHE, HEPACAM2, ZCCHC14, PCDHA11, MYO6, KCNK12, KCNN3, REG3G, KLF5, TMOD1, RAB3IL1, GRIN1, GLI3, CH25H, ARB2A, INTU, HAND1, VPS26B, CADM1, CDH8, EFNA1, ZNF703, ERRFI1, FGF2, GJC3, IHH, GFPT2, ARHGEF12, NRCAM, FAM120B, TWIST1, IGSF11, PRPF18, DPF1, CDKN2C, SLIT3, MTCL3, IFNA6, EPDR1, SLC7A14, CRABP2, NES, DLG5, LRIF1, HAPLN2, PRR15, MBIP, SLC12A5, LOXL3, NPFFR1, GPR137B, KASH5, SAMD5, CFAP57, NDUFC1, FAM181B, SMAD9, TP73, MYO1D, PDX1, CADPS2, DMRT1, FOSL1, ABCG4, CACNG8, ADGRL2, ME1, PLK2, HEY1, ZC2HC1A, NGEF, RGS13, TPPP2, PTPN3, HLA-F, DZIP1, REEP1, NPBWR1, FZD7, BMPR1A, NAV2, GSC, PRPH, PCDHGB2, ITPKA, ERG, RRAD, TNFRSF9, GOLGA8A, PCDHA9, FERMT2, FHOD3, PLCG1, PARP1, ZIC2, TMEM161B, TRNP1, ZDHHC22, FGF8, RMI2, SPTBN1, HOXC9, FIBCD1, HOXB4, SOX21, NR2F2, LHX4, P3H3, CSMD3, TNFRSF11A, RTBDN, GLI2, GPR176, CDH15, DSCAM, SMNDC1, PITX3, ETV4, DLG2, CHL1, SMAD1, COL23A1, GSDME, ASIC4, EN1, EDN1, ZNF462, SOX1, PRDM14, UCK1, RAPH1, PRRX1, VLDLR, PCDHGB6, BCAN, CASKIN1, AAK1, PPFIA3, WNT11, DST, C3orf52, PIK3R3, OPCML, SEC22B, TAC1, OLFML2A, CAV2, BATF3, SLC32A1, TFG, LRPPRC, BCL9, CCDC3, YAP1, ID2, COX10, WNT5A, ELAVL3, FAM110B, PCDH10, XKR6, PTHLH, BIK, CLIC6, FBXO39, MAP3K13, NXN, CFAP299, BMP4, HOXD12, RBFOX2, RAX, TLE3, FOXP2, PHGDH, PCDHGC3, TRIM36, OTX2, CLDN11, DPYSL5, PCDHA8, TBX1, PPP4R4, SLC7A10, OTP, CCNA1, PROKR1, ITSN1, NDUFB6, POLR2F, GALNT16, SMARCA2, PDSS2, TRPM6, RGS1, BHLHE22, TRPC4, TBC1D4, FBXO16, DNAJC6, DUSP4, PSD2, HS3ST3A1, FLRT2, GRHL1, CTTNBP2, PSTPIP2, ZSCAN4, BCAR1, PRDM1, MED12L, GRID2, FBXO27, NHSL3, GAREM1, NEUROD2, NDFIP2, AMZ2, ROPN1B, CDYL2, SPAG6, TMPRSS3, MAPK4, SLC34A2, SCN4B, ATF3, SKOR1, CAMSAP2, ITGA6, LVRN, TACC1, KREMEN1, LMAN1, ZPLD1, GPR146, HIBADH, PCDHGA10, HOXD8, SV2B, ULBP2, CYP7B1, DPYSL2, CHST3, F13A1, CSPG4, MYO10, HSPA2, ENPP7, GIPR, PPP1R12B, CA10, AK4, ZNF521, SOCS2, CYP1B1, TMEFF2, FRK, CHRM1, SHC3, NPTX1, GRB10, NPY1R, BSND, PTH1R, PTCH1, PRSS16, EIF3H, HIF1AN, CFTR, SCAMP5, ID1, CSPG5, PRSS35, EGFLAM, UCP1, WWTR1, ALCAM, KCTD1, ANGPTL5, PCDHGA6, TEAD1, IFNA2, PCDH1, CCNO, MX2, ALX1, ONECUT2, ZBED4, KCNN1, NEO1, ADAMTS16, FNDC1, PFN2, PRSS3, NPY, PLCL1, SOWAHC, RORB, GAD1, NR4A3, NEUROG3, SP5, STRIP2, LAMC2, C22orf23, SIX3, SPTBN4, NKX2-3, LMO1, AHSG, TMEM26, ATP5MC2, CDK5R2, CFAP263, DNAH2, LRRC2, RFTN1, H2BC26, ALDH1A3, LIMCH1, CCR10, VSX2, FOXB2, FOCAD, DGKH, FLT1, PAPSS2, ASCL1, ZNF704, SGK1, KIF1A, MAST1, CHRNA5, MSC, CACNG7, C1QTNF4, FRMPD1, HIVEP3, VWA8, NRP2, DLX1, EPS8L1, MFAP3L, LHX2, CDKN3, ALK, TSPAN12, TNFRSF19, TMCC3, PPM1E, ARHGEF7, ECE2, ETV5, SNAPC2, MLLT3, BBC3, CYP1A1, RAB28, ZNF638, PLEKHG6, TMEM51, TMC5, EPB41L1, PIK3C3, CNGA3, PER1, CALCR, EHHADH, CRYBA2, SCAPER, CDKN2A, IGFBP3, CCKBR, SCUBE2, CPNE4, PEX5L, COL8A1, NKX3-2, RIPK4, TSLP, NEUROD4, ICAM4, BAMBI, AVL9, CXXC4, GLIPR1L1, SLC7A11, FBXL2, VAX2, HS3ST3B1, LRRC49, PDE11A, GOSR2, SDC2, STEAP2, ISOC2, PDE4DIP, PALLD, LMNA, POMC, LAPTM4B, SHOX2, FZD1, KLHL12, PCDHGA11, GPATCH2L, HSD17B12, SBSPON, DQX1, CCN1, ANK1, PCDHGC4, CLYBL, NACA2, CAMK4, RPF1, ZAR1, PHLDB1, IVD, CTSV, ENTPD7, OR9K2, CNIH3, GDF7, AOPEP, OSBPL6, PCDHGB7, HSPA4L, SYN3, CLU, GSX2, PRLR, MEIS2, ARMH4, KCNJ10, PSMD14, ALPK2, FSTL4, DNPEP, ISM2, TFAP2A, MELK, NOVA1, TMED9, NPR3, KCNB2, SLC9A5, ASNS, LMX1B, RHAG, IRX1, RCN1, PAX3, LMTK2, SOX13, NOL3, LMO2, GATM, ORC5, PTPRD, ADRA1B, BMS1, PLEKHH3, TUBB2B, CLEC6A, C1orf216, KCNT2, WNT2B, TMEM178A, CYP2S1, HOXC11, CKAP4, SALL3, IL17D, CYP2J2, ANKS1B, RUNDC3A, MTTP, FAM184A, MAK, NLGN1, CHPF, ADARB2, RSPO2, CLP1, TMEM130, SLC6A3, MMP25, NRN1, SPRR1B, SLC8A2, CFDP1, WNT6, NPNT, CABCOCO1, ST8SIA5, DLX5, EPHA7, SHROOM3, APC2, ADCYAP1, SPRED1, SLC35F1, TRPM3, HOXC6, MYO16, SPTBN2, BTBD3, MNX1, ITGB5, KIF3A, PCCA, PHLDA1, ADGRG6, FAM174B, CRMP1, MELTF, PRDM11, HECW2, FN1, OTX1, PRKCH, GABRB1, CNEP1R1, ALDH1A2, GPR55, PRELID3A, HTR7, SHLD1, GRIN2C, GRP, SMUG1, PTPRZ1, MT1A, MYRIP, LYPD6B, RDX, GNPDA2, RIMS1, LRRC71, TTYH1, RGS17, TMEM145, NID1, SPRR2D, BMP8A, BLVRA, SLC35F2, GRM8, ZNF267, EGLN3, TNR, PDGFB, NXPH1, JPH2, ZNF318, C6orf58, SFTPC, KCNK15, RDH10, HOXC5, GRIN3B, SYT14, B3GAT2, KCNS3, TMEM132D, FIP1L1, ANK2, RRAGC, ZIC5, TMEM67, ATP8A2, FNDC3B, BUB3, FHL2, DNER, PCDHGA5, UBE2W, MSX1, RCBTB2, NOXO1, LRP1B, RIMS2, SAXO5, SEPHS1, ADAMTS5, CYB5R2, RGL1, GRHL3, SLC4A11, EGFR, CALCB, HFM1
Column: supp_gkt886_Supplementary_Table_4.xls-H3K27me3-Unnamed_3
Caption: Supplementary Data

Genes (12): CDKN3, RPL38, HOXA1, SOCS2, ZNF717, GRM8, ZNF584, SAT2, LHX2, GAPDH, MAPK6, IL17A
Column: supp_gkt886_Supplementary_Table_1.docx-0-GENE
Caption: Supplementary Data

Paper: PMC3874198
